Paper: PMC5310904
Source: Rummagene, which extracts columns of genes from supplementary tables. Genes are given as human symbols even where the study used another organism, and not in the table's order.

Column: pone.0170665.s001.docx-0-Gene
Caption: genes analysed by PCR array 24 correlated positively with serum 25OHD3 (Table 4 and **S1 Table**)  Bivariate correlations between serum 25OHD3 and gene expression in skeletal muscle.VDR = Vitamin D Receptor, RXRG = Retinoid X Receptor, Gamma; PPARD = Peroxisome Proliferator Activated Receptor Delta; PPARGC1A = Peroxisome Proliferator Activated Receptor Gamma, Coactivator 1 Alpha; HSP90AA1 = Heat Shock Protein 90kDa Alpha, Class A Member 1; CRYAB = Crystallin, Alpha B; SOD1 = Superoxide Dismutase 1; SMAD3 = SMAD Family Member 3; SMAD4 = SMAD Family Member 4; SMAD7 = SMAD Family Member 7; ACVR2A = Activin A Receptor, Type IIA; DDIT4 = DNA-Damage-Inducible Transcript 3; IGF1R = Insulin-Like Growth Factor 1 Receptor; PSMC4 = Proteasome (Prosome Macropain) 26S Subunit, ATPase 4; PSMC5 = Proteasome (Prosome Macropain) 26S Subunit, ATPase 5; PSMD11 = Proteasome (Prosome Macropain) 26S Subunit, Non-ATPase 11; PSMD12 = Proteasome (Prosome Macropain) 26S Subunit, Non-ATPase 12; PSMD14 = Proteasome (Prosome Macropain) 26S Subunit, Non-ATPase 14; eIF4BP1 = Eukaryotic Translation Initiation factor 4B Pseudogene 1; EIF2B1 = Eukaryotic Translation Initiation Factor 2B; GLUL = Glutamate-Ammonia Ligase; MYH2 = Myosin, Heavy Chain 2; Myogenin = Myogenic (Myogenic factor 4); CYCS = Cytochrome C, Somatic. Data are correlation coefficients (Spearman correlations (rho)).(DOCX)  Click here for additional data file
Genes (22): ACVR2A CRYAB CYCS DDIT4 EIF2B1 GLUL HSP90AA1 IGF1R MYH2 PPARD PPARGC1A PSMC4 PSMC5 PSMD11 PSMD12 PSMD14 RXRG SMAD3 SMAD4 SMAD7 SOD1 VDR
